Paper: PMC7492294
Source: Rummagene, which extracts columns of genes from supplementary tables. Genes are given as human symbols even where the study used another organism, and not in the table's order.

Column: Data_Sheet_1.doc-1-Gene_Symbol
Caption: for 15 s, and 60°C for 15 s. The Primer sequences are shown in **Supplementary Table S1**  Click here for additional data file
Genes (9): ATP8B4 ATRNL1 CDYL2 EBF1 FNDC3B MCM2 PAX5 RAPGEF5 RNF220
